Paper: PMC4468215
Source: Rummagene, which extracts columns of genes from supplementary tables. Genes are given as human symbols even where the study used another organism, and not in the table's order.

Column: pone.0129270.s001.xlsx-S1_Table-Gene; pone.0129270.s001.xlsx-S1_Table-Gene_1
Caption: well as splicing, frameshift, and non-frameshift insertion/deletion variants identified thirteen variants in twelve genes (**S1 Table**)  Exome sequencing results for Tg64 trio.Exome sequencing was performed on samples from the proband (Tg64.001), his mother (Tg64.100), and his father (Tg64.200). Variants with a read depth ≥10, a minor allele frequency <1% (based a combination of European, African, and Asian ancestry data from the 1000 Genomes Project), and with potential for functional impact are listed.(XLSX)  Click here for additional data file
Genes (12): ARHGAP11A, BAG6, DCBLD1, EFCAB11, ITGAV, MTUS1, NNT, PRSS3, PRUNE2, TICRR, TPTE, ZNF595
